Source: Rummagene, which extracts columns of genes from supplementary tables. Genes are given as human symbols even where the study used another organism, and not in the table's order.

Genes (16): ACAN COL1A1 COL2A1 COL3A1 COMP DCN GAPDH HAS2 IL6 MT-CO1 MT-CO2 SCX SOX9 TBP TGFB1 TNMD
Column: BMRI2014-926481.nxml--Gene
Caption: for GAPDH and TBP as reference genes. Primers and annealing temperatures are shown in **Table 1**  Real-time PCR primers used in this studySCXDCNTNMDCOMPACANSOX9COL1A1COL3A1COL2A1HAS2IL-1bIL-6IL-8COX1COX2TGF-beta1GAPDHTBP

Paper: PMC4170825
